Paper: PMC12356032
Source: Rummagene, which extracts columns of genes from supplementary tables. Genes are given as human symbols even where the study used another organism, and not in the table's order.

Column: mmc2.docx-0-Gene
Genes (27): AKT1 ALK ARID1A BRAF BRCA2 CDK4 CDKN2A CHEK2 CTNNB1 DICER1 EGFR ERBB2 FGFR2 FOXL2 GNAQ GNAS IDH1 KIT KRAS MET MYOD1 PIK3CA PTEN ROS1 SMAD4 STK11 TP53

Column: mmc2.docx-1-Gene
Genes (10): ARID1A BRAF CDKN2A EGFR ERBB2 GNA11 KIT PIK3CA SMAD4 TP53

Column: mmc2.docx-2-Genes
Genes (21): BRAF BRCA1 CDKN2A CHEK2 CTNNB1 EGFR ESR1 FGFR2 FGFR3 GNA11 GNAS IDH1 KRAS MAP2K1 NF1 NRAS PIK3CA PTEN RAF1 RET TP53

Column: mmc2.docx-3-Gene
Genes (10): ARID1A BRAF BRCA2 CHEK2 CTNNB1 FGFR3 PIK3CA PTEN RET TP53
